Paper: PMC7940336
Gene lists read by software from the paper's tables and supplementary files (Rummagene). Names were converted to human gene symbols, whatever the organism studied; row order is not kept.

Column: 125_2021_Article_5386.nxml--Birthweight_and_type_2_diabetes_risk_locus
Caption: followed [55] and one of the first variants identified was at the known type **2**  Fetal risk loci associated with birthweight and type 2 diabetesIRS1ADCY5CDKAL1ANK1GPSM1HHEX/IDEPLEKHA1INS-IGF2KCNQ1CCND2HMGA2
Genes (10): HMGA2, ANK1, GPSM1, CCND2, ADCY5, PLEKHA1, CDKAL1, INS-IGF2, IRS1, KCNQ1
